Source: Rummagene, which extracts columns of genes from supplementary tables. Genes are given as human symbols even where the study used another organism, and not in the table's order.

Genes (130): A1BG, A2M, ACTA2, ADGRF5, ADIPOQ, AFM, AGT, AHSG, ALB, AMBP, APCS, APMAP, APOA1, APOA2, APOA4, APOB, APOC1, APOC2, APOC3, APOC4, APOD, APOE, APOF, APOH, APOL1, APOM, ATRN, AZGP1, B2M, BCHE, BTD, C1QA, C1QB, C1QC, C1R, C1RL, C1S, C2, C3, C4A, C4BPA, C5, C6, C7, C8A, C8B, C9, CA1, CAMP, CD5L, CDH5, CFB, CFH, CFI, CKM, CLEC3B, CLU, CNDP1, CP, CPB2, CPN1, CPN2, CRP, CST3, ECM1, F10, F11, F12, F13A1, F13B, F2, F5, FBLN1, FCGBP, FCN3, FGA, FGB, FGG, FN1, FSTL1, GC, GPLD1, GPX3, GSN, HABP2, HBA1, HP, HPX, HRG, IGFALS, IGFBP2, IGFBP3, ITIH1, ITIH2, ITIH4, KNG1, LBP, LCAT, LPA, LRG1, LUM, LYZ, NRP2, ORM1, PGLYRP2, PLG, PLTP, PON1, PON3, PRG4, PROC, PROS1, PZP, RBP4, SAA1, SAA4, SELL, SERPINA1, SERPINA3, SERPINA5, SERPINA7, SERPINC1, SERPIND1, SERPINF1, SERPINF2, SERPING1, SHBG, TF, TTR, VTN
Column: mmc6.xlsx-SCI_vs_controls_CSF-gene; mmc6.xlsx-SCI_vs_controls_serum-gene; mmc7.xlsx-Discovery_cohort_serum-Gene
Caption: Supplemental Table S6

Genes (268): A1BG, ACTN4, ACY1, ACYP2, ADAMTS1, ADH1B, ADIRF, AFM, AGA, AHCY, AHNAK, AHSG, AK1, AKR1A1, AKR7A2, ALAD, ALDH9A1, ALDOC, AMBP, ANXA1, ANXA2, APCS, APOA4, APOB, APOC2, APOC4, APOE, APOH, APOL1, APOM, AZGP1, B2M, B4GAT1, BASP1, BCAN, BCHE, BLVRB, BTD, C16orf89, C1QA, C1QB, C1R, C2, C3, C4A, C4BPB, C5, C6, C7, C8A, C8G, C9, CA1, CA2, CA3, CADM4, CALR, CAPN1, CAVIN1, CBLN1, CBR1, CD5L, CDC42, CDH2, CFH, CFI, CFL1, CHGB, CHL1, CKB, CKM, CLIC1, CNDP2, CNTN2, COL15A1, COL1A1, COMP, CORO1A, CP, CPB2, CPE, CRABP1, CRYAB, CTSC, CTSD, CTSH, CTSL, CXCL8, DDAH2, DDT, DPYSL2, ECM2, EEF1A1, EEF1B2, EEF1D, EEF2, ELANE, ENDOD1, ENO1, ENO2, ESD, F10, F11, F12, F13A1, F2, F5, FABP3, FABP5, FAT2, FBLN1, FBXO2, FCGBP, FETUB, FGA, FGL2, FLNC, FMOD, FSCN1, FTL, GAPDH, GC, GDI1, GFAP, GLUL, GNPTG, GOT2, GPD1, GPI, GPLD1, GPR37, GSN, GSTM3, GSTO1, H4C1, HABP2, HBA1, HBD, HNRNPA2B1, HPX, HSP90AA1, HSP90AB1, HSP90B1, HSPA1A, HSPB1, HSPG2, IAH1, IGFALS, IGFBP2, IGFBP5, IL33R, IMPA1, ITIH1, ITIH2, ITIH3, ITIH4, KIAA1549L, KLK6, KNG1, LAP3, LDHB, LGALS1, LGALS3, LMNA, LRG1, LRRC4B, LYVE1, LYZ, MAP1B, MAPT, MASP2, MEGF8, MMP2, MMRN2, MSN, NCAM1, NCAN, NEFL, NEFM, NEO1, NFASC, NPTX1, NPTXR, NRN1, NRXN3, NUCB1, NUCLEOLIN, NUTF2, OGN, OMG, PAICS, PGAM1, PGD, PGLS, PGM1, PLEC, PLG, PLTP, PON1, PPP1R7, PRDX1, PRDX2, PRDX5, PRDX6, PRELP, PROS1, PSAT1, PSME2, PTGDS, PTX3, PZP, RBP4, RNH1, RPLP1, S100A6, S100A8, S100B, SCG3, SCRG1, SELENBP1, SERPINA3, SERPINA5, SERPINA6, SERPINB1, SERPINC1, SERPIND1, SERPINF1, SERPINF2, SERPING1, SFRP4, SH3BGRL, SLITRK1, SOD1, SPARC, SPARCL1, SPOCK1, SPOCK2, SPTBN1, SST, STMN1, TAC1, TAGLN3, TF, THBS1, TIMP1, TKT, TLN1, TMSB4X, TNXB, TPI1, TUBB, TUBB4B, UBA1, UBE2N, VASN, VCL, VCP, VGF, VIM, VTN, VWF, WARS1, WDR1, WFIKKN2, YWHAB, YWHAE, YWHAG, YWHAH
Column: mmc7.xlsx-Discovery_cohort_CSF-Gene
Caption: Supplemental Table S7

Genes (485): A1BG, A2M, ABI3BP, ACO1, ACTA2, ACTN4, ACY1, ACYP2, ADAMTS1, ADAMTS2, ADAMTS20, ADAMTS9, ADD1, ADGRF5, ADH1B, ADIPOQ, ADIRF, ADM, AFM, AGA, AGT, AHCY, AHNAK, AHSG, AK1, AKR1A1, AKR1E2, AKR7A2, AKT1S1, ALAD, ALB, ALDH9A1, ALDOB, ALDOC, AMBP, ANG, ANGPTL3, ANXA1, ANXA2, APCS, APMAP, APOA1, APOA2, APOA4, APOB, APOC1, APOC2, APOC3, APOC4, APOD, APOE, APOF, APOH, APOL1, APOM, ARHGDIA, ATRN, AUTS2, AZGP1, B2M, B4GAT1, BANK1, BASP1, BCAN, BCHE, BLVRA, BLVRB, BTD, C16orf89, C1QA, C1QB, C1QC, C1R, C1RL, C1S, C2, C3, C4A, C4BPA, C4BPB, C5, C6, C7, C8A, C8B, C8G, C9, CA1, CA2, CA3, CADM4, CALCA, CALR, CAMP, CAPN1, CAPN2, CAPZA2, CAVIN1, CBLN1, CBR1, CCL2, CD40LG, CD44, CD5L, CDC42, CDH13, CDH2, CDH5, CETP, CFB, CFD, CFH, CFI, CFL1, CHAD, CHGA, CHGB, CHL1, CKB, CKM, CLDN5, CLEC3B, CLIC1, CLTC, CLU, CMPK1, CNDP1, CNDP2, CNN1, CNTN2, COL15A1, COL18A1, COL1A1, COL1A2, COL3A1, COMP, CORO1A, CP, CPB2, CPE, CPN1, CPN2, CPQ, CRABP1, CRP, CRTAC1, CRYAB, CST3, CSTB, CTBS, CTSC, CTSD, CTSH, CTSL, CXCL8, CYP19A1, DDAH1, DDAH2, DDT, DKK1, DPYSL2, DPYSL3, DSP, ECM1, ECM2, EEF1A1, EEF1B2, EEF1D, EEF2, EGFR, ELANE, ELN, ENDOD1, ENO1, ENO2, ESD, F10, F11, F12, F13A1, F13B, F2, F5, F7, F8, F9, FABP3, FABP5, FABP7, FASN, FAT2, FBLN1, FBXO2, FCGBP, FCN2, FCN3, FDPS, FETUB, FGA, FGB, FGG, FGL2, FLNA, FLNC, FMOD, FN1, FSCN1, FSTL1, FTH1, FTL, GAPDH, GC, GDI1, GFAP, GLUL, GNG12, GNPTG, GOT2, GP6, GPD1, GPI, GPLD1, GPR37, GPX3, GRHPR, GRIN2A, GRIN2B, GSN, GSTM3, GSTM5, GSTO1, GSTP1, H4C1, HABP2, HBA1, HBD, HEXB, HMBOX1, HNRNPA2B1, HP, HPX, HRG, HRNR, HSP90AA1, HSP90AB1, HSP90B1, HSPA1A, HSPA4, HSPA5, HSPB1, HSPD1, HSPG2, IAH1, ICAM1, IDH1, IGF1, IGF2R, IGFALS, IGFBP1, IGFBP2, IGFBP3, IGFBP5, IL10, IL33R, IL6, IMPA1, ITIH1, ITIH2, ITIH3, ITIH4, ITIH5, KIAA1549L, KLK6, KNG1, KPNB1, KRT10, KRT2, KRT9, LAP3, LBP, LCAT, LCN2, LCP1, LDHB, LGALS1, LGALS3, LGALS3BP, LIPG, LMNA, LPA, LRG1, LRRC4B, LTF, LUM, LYVE1, LYZ, MAP1B, MAPT, MASP1, MASP2, MAT2A, MBL2, MBP, MEGF8, MELTF, MGP, MMP1, MMP2, MMP3, MMP9, MMRN2, MPO, MSN, MST1, MTPN, MUC16, MYBPH, NCAM1, NCAN, NEFL, NEFM, NEO1, NES, NFASC, NGF, NME1, NPPB, NPR1, NPTX1, NPTXR, NRN1, NRP2, NRXN3, NUCB1, NUCLEOLIN, NUTF2, OCLN, OGN, OLR1, OMD, OMG, ORM1, PAICS, PAPPA, PARK7, PEA15, PECAM1, PENK, PEPD, PFN2, PGAM1, PGD, PGLS, PGLYRP2, PGM1, PKM, PLA2G7, PLAT, PLEC, PLG, PLTP, PON1, PON3, PPP1R7, PRDX1, PRDX2, PRDX5, PRDX6, PRELP, PRG4, PRL, PROC, PROCR, PROS1, PROZ, PRTN3, PSAT1, PSMB4, PSME2, PTGDS, PTMA, PTX3, PURA, PZP, RASAL2, RBP4, RETN, RNH1, RPLP1, RTN4, S100A12, S100A6, S100A8, S100A9, S100B, SAA1, SAA4, SAMD9L, SCG2, SCG3, SCRG1, SELE, SELENBP1, SELL, SELP, SERPINA1, SERPINA10, SERPINA3, SERPINA4, SERPINA5, SERPINA6, SERPINA7, SERPINB1, SERPINC1, SERPIND1, SERPINE1, SERPINF1, SERPINF2, SERPING1, SFRP4, SH3BGRL, SHBG, SLITRK1, SMOX, SOD1, SOX11, SPARC, SPARCL1, SPOCK1, SPOCK2, SPON1, SPP1, SPTAN1, SPTBN1, SST, STMN1, TAC1, TAGLN3, TBC1D10A, TF, TFPI, TFRC, TG, TGFBR3, THBD, THBS1, THBS4, TIMP1, TIMP2, TIMP4, TKT, TLN1, TMSB4X, TNC, TNFRSF1A, TNFRSF1B, TNXB, TPI1, TPPP3, TPR, TTR, TUBB, TUBB4B, UBA1, UBE2N, VASN, VCAM1, VCL, VCP, VEGFB, VEGFD, VGF, VIM, VSTM2B, VTN, VWF, WARS1, WDR1, WFIKKN2, YWHAB, YWHAE, YWHAG, YWHAH, YWHAQ, YWHAZ
Column: mmc4.xlsx-A_Peptides-Gene_name
Caption: Supplemental Table S4

Genes (191): ADAMTS1, AFM, AGA, AHSG, AK1, AKR7A2, ALAD, ALDH9A1, ALDOC, AMBP, ANXA2, APCS, APOA4, APOB, APOC2, APOC4, APOE, APOL1, APOM, AZGP1, B2M, B4GAT1, BCAN, BCHE, BLVRB, BTD, C16orf89, C1QA, C1QB, C1R, C2, C3, C4A, C4BPB, C5, C7, C9, CA1, CA2, CADM4, CALR, CBLN1, CBR1, CD5L, CDC42, CFH, CFI, CHL1, CKB, CKM, CNTN2, CORO1A, CP, CPB2, CPE, CRABP1, CRYAB, CTSC, CTSD, CTSH, CTSL, DDAH2, DDT, DPYSL2, ECM2, EEF1A1, ELANE, ENDOD1, ENO1, ENO2, ESD, F12, F13A1, F2, F5, FABP5, FAT2, FBLN1, FBXO2, FCGBP, FETUB, FGL2, FMOD, FSCN1, GAPDH, GC, GFAP, GPD1, GPI, GPLD1, GSN, GSTM3, GSTO1, H4C1, HBA1, HBD, HPX, HSP90AA1, HSPA1A, HSPB1, HSPG2, IGFALS, IGFBP2, IGFBP3, IMPA1, ITIH1, ITIH2, ITIH3, ITIH4, KLK6, KNG1, LAP3, LDHB, LGALS1, LGALS3, LRG1, LRRC4B, LYVE1, LYZ, MMRN2, MSN, NCAM1, NCAN, NEFM, NEO1, NFASC, NPTX1, NPTXR, NRXN3, NUTF2, OGN, OMG, PGAM1, PGD, PGLS, PLEC, PLTP, PON1, PRDX1, PRDX2, PRDX5, PROS1, PSAT1, PTGDS, PTX3, PZP, RBP4, RPLP1, S100A6, S100A8, S100B, SCG3, SCRG1, SELENBP1, SERPINA3, SERPINA5, SERPINF1, SERPINF2, SERPING1, SFRP4, SH3BGRL, SLITRK1, SOD1, SPARC, SPARCL1, SPOCK1, SPTBN1, SST, STMN1, TF, TIMP1, TKT, TMSB4X, TNXB, TPI1, TUBB, TUBB4B, UBA1, UBE2N, VASN, VCL, VCP, VGF, VIM, VTN, VWF, WDR1, WFIKKN2, YWHAE, YWHAG, YWHAH
Column: mmc9.xlsx-Validation_cohort_CSF-gene
Caption: Supplemental Table S9

Genes (100): AFM, AGT, AHSG, ALB, AMBP, APCS, APMAP, APOA1, APOA2, APOA4, APOB, APOC1, APOC2, APOC3, APOC4, APOD, APOE, APOF, APOH, APOL1, APOM, ATRN, AZGP1, B2M, BCHE, BTD, C1QC, C1R, C1RL, C1S, C2, C3, C4BPA, C5, C6, C7, C8A, C8B, C9, CDH5, CFB, CFH, CFI, CKM, CLEC3B, CLU, CNDP1, CP, CPB2, CPN1, CRP, CST3, ECM1, F10, F11, F13A1, F13B, F2, FBLN1, FCN3, GC, GPLD1, GPX3, GSN, HABP2, HBA1, HP, HPX, HRG, ITIH2, ITIH4, KNG1, LBP, LCAT, LRG1, LUM, LYZ, NRP2, ORM1, PGLYRP2, PLG, PLTP, PON3, PROC, PROS1, RBP4, SAA1, SAA4, SELL, SERPINA1, SERPINA3, SERPINA5, SERPINA7, SERPINC1, SERPIND1, SERPINF2, SERPING1, TF, TTR, VTN
Column: mmc9.xlsx-Validation_cohort_serum-gene
Caption: Supplemental Table S9

Genes (12): C2, C3, C4A, C5, C6, C7, CD1A, CD2, CD4, CD6, CYRIB, SLC25A5
Column: mmc3.xlsx-Human_metadata-Level_of_injury
Caption: Supplemental Table S3

Paper: PMC8260874
